Paper: PMC11088765 (part 4 of 4)
Gene lists read by software from the paper's tables and supplementary files (Rummagene). Names were converted to human gene symbols, whatever the organism studied; row order is not kept.

Column: 12967_2024_5268_MOESM4_ESM.xlsx-S6_URs_and_DSs_for_each_cancer-Unnamed_6
Genes (173): A2M ADAM15 ADAM17 ADAM9 ADM AGRP ALCAM ALOX5AP AMIGO2 ANXA1 APOE AREG ARF1 BMP2 C3 CADM1 CALCA CALM1 CALM2 CALM3 CALR CAMP CCL13 CCL17 CCL2 CCL20 CCL23 CCL3 CCL3L3 CCL4 CCL5 CCN1 CCN2 CD2 CD200 CD226 CD24 CD28 CD320 CD34 CD40 CD40LG CD6 CD70 CD86 CD99 CDH1 CEACAM1 CELSR1 CLEC11A CMTM6 CMTM8 COL18A1 COL1A1 COL4A1 COL5A3 CRTAM CSF1 CXCL10 CXCL13 CXCL14 CXCL16 CXCL2 CXCL3 CXCL5 CXCL8 CXCL9 DSG2 DUSP18 EDN1 EFEMP1 EFNA1 EREG ESAM FBN1 FLRT3 FLT3LG FN1 GAS6 GLG1 GPI GPNMB GRN GSTP1 GZMB HAMP HBEGF HDGF HEBP1 HMGB1 HMGB2 HSP90B1 HSPG2 ICAM1 ICAM2 ICAM3 IFNG IGF1 IGF2 IL10 IL18 IL1A IL1B IL1RN INHBA ITGA4 ITGAL ITGAM ITGB1 ITGB2 ITGB7 LAMB1 LGALS3 LRPAP1 LTB MANF MDK MIF MMP9 NAMPT NECTIN2 NENF NMB NPNT NPW NTN4 OSM PDGFA PDGFC PECAM1 PLAT PLAU PLXNB2 PSAP PTN PTPRC RARRES2 RPS19 RTN4 SCGB3A1 SELE SELL SELPLG SEMA3B SEMA5A SEMA7A SERPINA1 SERPING1 SFRP2 SPN SPP1 TFF1 TFPI TGFB1 THBS1 THBS2 TIGIT TIMP1 TNC TNFSF10 TNFSF13B TNFSF14 TNFSF4 TNFSF9 UCN2 ULBP2 UTS2 VCAM1 VEGFA VWF WNT5A XCL1 XCL2

Column: 12967_2024_5268_MOESM4_ESM.xlsx-S6_URs_and_DSs_for_each_cancer-Unnamed_7
Genes (1625): A2M ABCA1 ABCC3 ABCG1 ABI3 ABL2 ACADL ACADVL ACAT1 ACOT7 ACP5 ACSL4 ACTB ACTN1 ACVRL1 ADAM15 ADAM17 ADAM19 ADAM9 ADAMTS1 ADAMTS9 ADAMTSL4 ADD3 ADGRE5 ADGRL4 ADK ADM ADRB1 ADRB2 AEBP1 AGER AGO2 AGPAT2 AGPAT5 AGR3 AGRP AGTR1 AGTRAP AHI1 AHNAK AHR AIF1 AK2 AKAP12 AKAP13 AKR1B10 AKR1C3 ALDH1A1 ALDH3A1 ALDH3B1 ALDH7A1 ALDOA ALOX5 ALOX5AP AMIGO2 ANK3 ANKRD1 ANKRD11 ANKRD12 ANKRD13A ANKRD28 ANKRD44 ANKRD66 ANOS1 ANXA1 ANXA2 ANXA2R ANXA3 ANXA4 ANXA5 AOC3 APBA2 APOBEC3C APOC1 APOE APRT AQP1 AQP3 AQP4 AQP5 AREG ARF5 ARG2 ARHGAP26 ARHGAP5 ARHGDIA ARHGEF2 ARID3A ARID5A ARID5B ARL13B ARL14 ARL4A ARL4C ARMC3 ARPC2 ASCL1 ASF1B ASPM ASPN ASS1 ASXL1 ATF3 ATF4 ATG5 ATOH8 ATP13A4 ATP1A1 ATP1B1 ATP2B1 ATP2C1 ATP2C2 ATP5MC1 ATP5MG ATP5PB ATP5PD AURKA AURKB AZI2 AZIN1 B2M B3GAT2 B4GALT1 B4GAT1 BAG1 BAG3 BAG6 BAIAP2 BANF1 BARD1 BASP1 BATF BAX BCAS1 BCL2A1 BCL2L11 BCL3 BGN BHLHE40 BHLHE41 BIRC3 BIRC5 BLCAP BMP1 BMP2 BMP2K BMPR2 BNIP2 BNIP3 BORCS7 BRCA2 BRD2 BSG BST1 BST2 BTG1 BTG2 BTN3A1 BZW1 C1QB C1QBP C1QC C1R C1S C3 C8B CA12 CA2 CA9 CACNA2D2 CADM1 CALCA CALCRL CALD1 CALM1 CALM2 CALM3 CALR CAMP CAMTA1 CAP1 CAPG CAPN12 CAPN2 CARD19 CASP8 CAT CAV1 CBFB CBLB CBX5 CCDC107 CCDC12 CCDC85B CCL13 CCL17 CCL2 CCL20 CCL23 CCL3 CCL3L3 CCL4 CCL4L2 CCL5 CCN1 CCN2 CCNA2 CCNB1 CCNB2 CCND1 CCND2 CCND3 CCNI CCNL1 CCR6 CCR7 CCT2 CCT5 CD14 CD160 CD163 CD164 CD1A CD1C CD1E CD207 CD226 CD24 CD247 CD28 CD300A CD320 CD34 CD36 CD3E CD3G CD4 CD40 CD40LG CD44 CD5 CD52 CD55 CD59 CD6 CD68 CD69 CD7 CD70 CD72 CD74 CD79A CD82 CD83 CD86 CD8B CD9 CDA CDC20 CDC37 CDC42EP3 CDCA5 CDCA7 CDCA8 CDH1 CDH11 CDH13 CDHR3 CDK1 CDK2 CDK2AP1 CDK4 CDKN1A CDKN1B CDKN2A CDKN2C CDKN3 CDT1 CEACAM1 CEACAM6 CEBPA CEBPB CEBPD CELF2 CELSR1 CENPA CENPE CENPF CENPH CEP152 CEP55 CFAP46 CFAP73 CFD CFI CFL1 CFLAR CFP CGN CHAF1A CHD2 CHD4 CHD9 CHI3L1 CHI3L2 CHID1 CHST11 CIB1 CIBAR2 CIRBP CISD1 CISH CIT CITED2 CKAP2 CKAP2L CKB CKS1B CKS2 CLDN4 CLDN5 CLDN7 CLEC2B CLEC4E CLEC5A CLIC1 CLIC4 CLIC5 CLIC6 CLK1 CLSPN CLTC CNN2 CNPY2 CNTRL COBL COL10A1 COL11A1 COL12A1 COL15A1 COL18A1 COL1A1 COL1A2 COL3A1 COL4A1 COL4A2 COL4A3 COL4A4 COL5A1 COL5A3 COL6A2 COL6A3 COL8A1 COMT COPS6 COPS9 CORO1C COTL1 COX11 COX17 COX5A COX7A2L CP CPA3 CPE CPEB4 CPNE1 CRABP2 CREB5 CREM CRIM1 CRIP1 CRIP2 CRTAM CRYAB CSF1 CSF1R CSF2RA CSF3R CSNK1A1 CSNK2B CSRNP1 CST6 CTDSP1 CTHRC1 CTLA4 CTNNB1 CTSB CTSE CTSH CTSK CUX1 CX3CR1 CXCL10 CXCL13 CXCL14 CXCL16 CXCL17 CXCL2 CXCL3 CXCL5 CXCL8 CXCL9 CXCR3 CXCR4 CXCR6 CYBA CYBB CYCS CYP27A1 CYP4B1 CYSLTR1 DAAM2 DAB2 DDAH2 DDIT3 DDIT4 DDR2 DDX17 DDX5 DDX6 DEDD2 DEFB1 DEGS2 DENND2B DENND2D DENND3 DENND4A DGKZ DIAPH1 DLC1 DLGAP5 DNAAF11 DNAH12 DNAH7 DNAH9 DNAJA1 DNAJB2 DNAJC1 DNASE2B DNMT1 DPYSL2 DPYSL3 DRC1 DRC11 DST DUOXA1 DUSP1 DUSP10 DUSP22 DUSP4 DUSP5 DUSP6 DYDC2 DYNLRB2 DYNLT4 E2F1 EBP ECHDC2 ECSCR EDN1 EDNRB EEF1A1 EFEMP1 EFNA1 EGR1 EGR3 EIF1AY EIF2B3 EIF3I EIF3L EIF4A2 EIF4B EIF4E EIF4EBP1 EIF5A ELAPOR1 ELF1 ELF3 ELK3 ELL2 ELOVL5 EMILIN1 EMP1 EMP3 ENC1 ENKUR ENO1 ENPP2 EOMES EPAS1 EPHX1 EREG ERF ERH ERO1B ERP29 ESAM ESCO2 ETFA ETFB ETS2 ETV1 ETV5 EVI2A EVL EZH2 EZR F10 F13A1 F3 FABP4 FADS3 FAM107A FAM114A1 FAM162A FAM174B FAM216B FANK1 FARP1 FAS FAXDC2 FBL FBLN2 FBLN7 FBN1 FCER1G FCGR2A FCGR2B FCGR3A FCGRT FERMT2 FGL1 FGR FHL2 FILIP1 FILIP1L FKBP1A FKBP2 FKBP3 FKBP5 FKBP8 FLI1 FLOT1 FLT3 FLT3LG FMNL1 FN1 FNBP1 FOS FOSB FOSL2 FOXA2 FOXC1 FOXJ1 FOXN3 FOXO3 FOXP1 FOXQ1 FRMD4B FSCN1 FSTL1 FSTL3 FTH1 FTL FTO FUT8 FXYD1 FYN GADD45A GADD45B GADD45G GAPDH GATA3 GBP1 GBP2 GCNT3 GET1 GFOD1 GGT1 GJA1 GK GLRX GNA15 GNAI2 GNAS GNL3 GOLGA8A GPBP1 GPC3 GPD1 GPI GPM6A GPR171 GPR183 GPR34 GPR84 GPRC5A GPRC5C GPSM3 GPX1 GPX2 GPX4 GRK6 GSDMD GSN GSTA1 GSTO1 GSTP1 GTF2I GTSE1 GUCY1B1 GULP1 GZMA GZMB GZMM H1-0 H1-2 H2AC6 H2AX H2AZ1 H2BC15 H2BC5 H3-3A H3-3B H4C3 HACD1 HACD4 HAMP HBEGF HBP1 HCFC1R1 HCST HDAC1 HDAC3 HDAC5 HDAC7 HDGF HEBP1 HENMT1 HERPUD1 HES1 HES4 HGD HIF1A HMGA1 HMGB1 HMGCS1 HMMR HMOX1 HNRNPA1 HNRNPA2B1 HNRNPC HNRNPD HNRNPF HNRNPL HOXB2 HOXB4 HOXB5 HOXB6 HOXB7 HP HPCAL1 HPRT1 HSD17B7 HSH2D HSP90AA1 HSP90AB1 HSP90B1 HSPA1A HSPA1B HSPA4 HSPA5 HSPA8 HSPA9 HSPB1 HSPBP1 HSPD1 HSPE1 HSPG2 HSPH1 HYAL1 ICA1 ICAM1 ICAM2 ICOS ID1 ID2 ID3 IDS IER2 IER3 IER5 IFI16 IFI27 IFI44L IFI6 IFITM1 IFITM3 IFNG IFNGR1 IFRD1 IFT43 IGF1 IGF2 IGF2R IGFBP2 IGFBP3 IGSF6 IL10 IL10RA IL12RB1 IL17RE IL18 IL1A IL1B IL1R2 IL1RN IL2RA IL2RB IL2RG IL32 IL3RA IL4I1 IL4R IL6R IL6ST IL7R ILK IMP3 IMPDH2 INHBA INMT INPP5D INSIG1 INSR IRF1 IRF2BP2 IRF4 IRF7 IRF8 IRX3 ISG20 ITGA1 ITGA3 ITGA4 ITGA6 ITGAL ITGAM ITGAX ITGB1 ITGB1BP1 ITGB2 ITGB4 ITGB7 ITIH5 ITK ITPRID2 IYD JAML JCHAIN JMJD1C JOSD1 JUN JUNB JUND KCNMA1 KCNN4 KCTD12 KDM6B KIF11 KIF1B KIF22 KIF2C KIFC1 KLF10 KLF13 KLF2 KLF4 KLF6 KLHL6 KLK11 KLRC1 KLRD1 KLRF1 KPNA2 KPNB1 KRAS KRT10 KRT15 KRT17 KRT18 KRT19 KRT7 KRT81 KRT86 KRTCAP2 KTN1 KYNU LAG3 LAMA4 LAMA5 LAMB1 LAMB3 LAMC1 LAPTM4B LAPTM5 LASP1 LAT LAT2 LAYN LBH LCK LCN2 LCP1 LCP2 LDAF1 LDB2 LDHA LDLR LEMD1 LGALS1 LGALS2 LGALS4 LGSN LILRB4 LMNA LMO7 LPAR6 LPCAT3 LPIN1 LPL LPP LRIF1 LRP1 LRRC25 LRRC46 LRRC59 LRRFIP1 LSAMP LSM2 LSM5 LSM7 LSP1 LSR LST1 LTB LTBP4 LUM LXN LY96 LYZ M6PR MACC1 MAF MAF1 MAFF MAGI1 MAL2 MALL MAOB MAP1A MAP1LC3A MAP1LC3B MAP2 MAP2K3 MAP3K2 MAP3K8 MAP4 MAPK1 MAPKAPK3 MARCO MASTL MAT2A MAX MBNL1 MBP MCL1 MCM2 MCM3 MCM4 MCM6 MCM7 MCRIP1 MCRS1 MCTS1 MDH1B MDK MDM4 MEF2C METRNL METTL26 METTL8 MFNG MGAT4A MGP MGST1 MGST2 MID1 MID1IP1 MIDN MIF MITF MKI67 MKNK2 MLEC MLLT10 MLPH MME MMP1 MMP11 MMP12 MMP14 MMP2 MMP7 MMP9 MMRN1 MOK MORF4L2 MPZL2 MRPL10 MRPL23 MRPL27 MRPS18A MRPS18B MS4A6A MSLN MSMB MSN MSR1 MT1G MT1X MT2A MTUS1 MUC1 MUC15 MUC3A MUC5AC MUC5B MXD1 MYADM MYC MYL12B MYO1C MYO1G MYO9A NAA38 NAA50 NABP1 NACA NAIP NAMPT NAPSA NAT14 NBEAL2 NBL1 NCAPG NCF2 NCKAP5 NCOR1 NCR3 NDC80 NDEL1 NDN NDRG1 NDRG2 NDST1 NDUFS2 NDUFV2 NEDD4L NEDD9 NFE2L2 NFIC NFKB1 NFKB2 NFKBIA NFKBID NFKBIE NFKBIZ NHERF1 NIBAN3 NINJ2 NIPBL NLRC5 NLRP3 NME1 NNMT NOSTRIN NPC2 NPM1 NPW NQO1 NQO2 NR1H2 NR3C1 NR4A1 NR4A2 NR4A3 NRGN NRN1 NRP2 NSMCE1 NTHL1 NTM NUCLEOLIN NUDT21 NUF2 NUMB NUP214 NUPR1 NUSAP1 NXT1 OAS1 OAT OBSCN OCIAD2 ODF2L OGA OLFML2B OPTN OSBPL5 OSCAR OSM P2RY10 P2RY14 P2RY6 P3H2 P4HA2 P4HB PABPC1 PABPC4 PACRG PAF1 PAK1 PALLD PARD6B PARP1 PBRM1 PCBP2 PCDH17 PCNA PCOLCE PCP4 PCYOX1 PCYT2 PDE4A PDE4B PDE4C PDE4DIP PDGFA PDGFC PDGFRB PDGFRL PDIA3 PDK4 PDLIM2 PDLIM3 PDLIM7 PDPN PEBP4 PECAM1 PEDS1 PELO PER1 PERP PFKFB3 PFN1 PHACTR1 PHC2 PHF19 PHF5A PHLDA1 PHLDA2 PHLDB2 PICALM PIK3R1 PIM3 PIN1 PIP4K2A PKM PKP2 PLA2G10 PLA2G2A PLA2G4A PLAT PLAU PLAUR PLEK PLEKHF1 PLEKHG3 PLK3 PLOD2 PLPP4 PLVAP PLXNC1 PMAIP1 PMEPA1 PML PMP22 PMVK PNKD PNPLA2 POLR1F POLR2E POLR3E PON2 POSTN POU2F2 PPARG PPIA PPIB PPIF PPM1N PPP1CC PPP1R10 PPP1R13L PPP1R14B PPP1R15A PPP1R15B PPP1R18 PPP1R7 PPP2R3A PPP2R5C PPP3CA PRAF2 PRC1 PRDM1 PRDX2 PRDX3 PRDX5 PRDX6 PRF1 PRKAA1 PRKACA PRKCA PRKCB PRKCD PRKCH PRMT1 PRNP PRPF6 PRR15L PRR5L PRRG4 PRRX1 PRSS23 PRSS8 PSCA PSENEN PSIP1 PSMA1 PSMA5 PSMA7 PSMB6 PSMB8 PSMB9 PSMC5 PSMD3 PSMD7 PSMF1 PTBP1 PTEN PTGDR PTGDS PTGER2 PTGER4 PTGES2 PTGES3 PTGS1 PTMA PTMS PTN PTP4A1 PTP4A2 PTPN1 PTPN2 PTPN22 PTPN6 PTPN7 PTPRC PTPRE PTRH1 PXN PYCARD QTRT1 R3HDM4 RAB11B RAB25 RAB27A RAB27B RAB31 RAB37 RAB5C RAC1 RAD51AP1 RALGAPA1 RAMP2 RAN RANBP1 RANBP17 RARA RARRES1 RASAL2 RASGEF1B RASGRF1 RASGRP2 RASSF1 RASSF5 RB1 RBBP4 RBCK1 RBL2 RBM3 RBM39 RBPJ RBPMS RBX1 RCAN1 RCN1 REL RELB RETN RFX2 RFX3 RGS1 RGS16 RGS18 RGS3 RHOA RHOB RHOBTB2 RHOBTB3 RHOG RHOH RIIAD1 RMI2 RNASE1 RNASE2 RNASEH2A RNF14 RNF167 RNF213 RORA RPL13A RPL18 RPL23A RPL26 RPL27 RPL4 RPL8 RPLP2 RPS11 RPS18 RPS19 RPS2 RPS29 RPS3A RPS6 RRAD RRBP1 RRM2 RSPH9 RTN4 RUNX1 RUVBL2 S100A10 S100A14 S100A16 S100A2 S100A4 S100A6 S100A9 S100P SACK1D SAE1 SAMSN1 SASH1 SAT1 SATB1 SCAMP4 SCD SCHIP1 SCYL1 SDC1 SDC2 SDC4 SDCBP SDCBP2 SDF2L1 SDHB SDR16C5 SEC14L1 SEC23A SEL1L SELE SELL SELPLG SEMA3B SEMA4A SEMA6A SEMA7A SERINC2 SERPINA1 SERPINB1 SERPINB6 SERPINB9 SERPINF1 SERPING1 SESN1 SESN3 SET SEZ6L2 SFN SFRP2 SFTPA1 SFTPA2 SFTPB SFTPD SGK1 SGMS2 SGO1 SGO2 SH2B3 SHCBP1 SIGIRR SIRPB1 SIRT2 SIRT7 SKAP2 SKIL SKP1 SLA SLAMF8 SLC11A1 SLC12A2 SLC16A3 SLC16A5 SLC1A1 SLC1A3 SLC1A5 SLC20A1 SLC25A25 SLC25A37 SLC25A4 SLC25A5 SLC27A3 SLC29A1 SLC2A1 SLC2A3 SLC38A1 SLC38A2 SLC39A1 SLC39A13 SLC3A2 SLC40A1 SLC4A7 SLC6A14 SLC6A4 SLC7A11 SLC7A5 SLC8A1 SMAD7 SMC4 SMIM1 SNAI1 SNRNP70 SNRPE SNRPG SNW1 SNX5 SOCS2 SOCS3 SOD1 SOD2 SOD3 SORL1 SOX4 SP3 SPA17 SPAG1 SPAG8 SPARC SPI1 SPINK1 SPINK5 SPINT1 SPINT2 SPN SPOCK2 SPP1 SPRED1 SPTAN1 SPTBN1 SQLE SQSTM1 SRA1 SRGAP2 SRGAP2B SRGN SRRM1 SRSF2 SRSF9 SSBP4 ST13 ST14 ST3GAL1 ST6GALNAC2 STAC STARD10 STAT1 STAT3 STK25 STMN1 STX4 STXBP6 SUB1 SULF1 SULT2B1 SUMO3 SVIL SYNGR1 SYNGR2 SYNPO TACC2 TACC3 TACSTD2 TAGLN2 TANK TAP1 TAP2 TAPBP TBX21 TBX5 TCF12 TCF4 TCF7 TCF7L2 TCN1 TCOF1 TCP1 TECR TEKT1 TEKT2 TENT5B TFCP2L1 TFDP1 TFDP2 TFF1 TFF3 TFPI TFRC TGFB1 TGFBI TGFBR1 TGFBR2 TGFBR3 TGM2 THBS1 THBS2 THY1 TIMP1 TIMP2 TIMP3 TINAGL1 TJP1 TK1 TLR2 TM4SF1 TM4SF5 TMBIM1 TMED10 TMED3 TMED9 TMEM100 TMEM107 TMEM109 TMEM125 TMEM176A TMEM176B TMEM190 TMEM256 TMEM37 TMEM45A TMEM98 TMPO TMSB4X TMT1A TNC TNFAIP3 TNFAIP8 TNFRSF12A TNFRSF18 TNFRSF1A TNFRSF1B TNFRSF21 TNFRSF25 TNFRSF4 TNFRSF9 TNFSF10 TNFSF13B TNFSF14 TNFSF4 TNIP1 TNIP3 TNNC1 TNS1 TNS3 TOB1 TOMM20 TOP1 TOP2A TOX2 TP53I11 TPM1 TPM3 TPM4 TPSB2 TPX2 TRAF1 TRAF3 TRAF4 TREM1 TREM2 TRIB1 TRIM2 TRIM33 TRMT112 TROAP TSC22D1 TSC22D3 TSHZ2 TSPAN3 TSPAN4 TTC29 TTYH3 TUBA1A TUBA1C TUBA4A TUBA4B TUBB TUBB4B TWIST1 TXK TXN TXNIP TXNRD1 TYMP TYMS UBA52 UBAC1 UBC UBE2B UBE2C UBE2D3 UBE2E1 UBE2E3 UBE2H UBE2L3 UBE2S UBE2V2 UBL3 UBXN11 UCHL1 UCP2 UGDH UHRF1 UNC13D UPF2 UPP1 UQCRHL URM1 USP15 USP36 UTP11 UTRN UTS2 UXS1 VAMP2 VAMP5 VAMP8 VAPA VASN VASP VCAM1 VCAN VCL VDAC1 VEGFA VIM VMP1 VPS36 VPS37B VSIG4 VWA1 VWA3B VWF WARS1 WBP2 WDR18 WDR54 WDR74 WIPF1 WNT5A XBP1 XCL1 XCL2 XRCC5 YBX1 YTHDC1 YWHAB YWHAZ ZBTB16 ZBTB20 ZC2HC1A ZC3H12A ZEB1 ZEB2 ZFP36 ZFP36L1 ZFP36L2 ZNF580 ZNF593 ZNRF1 ZSCAN18 ZWINT

Column: 12967_2024_5268_MOESM4_ESM.xlsx-S6_URs_and_DSs_for_each_cancer-Unnamed_8
Genes (156): A2M ADAM12 ADAM15 ADAM17 ADAM9 ADM AGRN ALCAM ALOX5AP ANGPT2 ANGPT4 ANGPTL1 ANXA1 APOE APP AREG ARF1 ASIP BMP4 BMP7 C3 CADM1 CALM1 CALM2 CALM3 CALR CCL14 CCL2 CCL21 CCL3 CCL3L3 CCL4 CCL5 CCN1 CCN2 CCN5 CD2 CD200 CD24 CD28 CD34 CD40 CD99 CFH CLDN11 CLEC11A CMTM6 COL18A1 COL1A1 COL4A1 COL5A3 COMP COPA CXCL12 CXCL14 CXCL2 CXCL3 CXCL6 CXCL8 DKK1 DSC3 EBI3 EDN1 EFEMP1 EFNA5 FAT1 FBN1 FGF1 FGF7 FLRT2 FLRT3 FN1 GAS6 GPI GPNMB GRN GSTP1 GZMB HAMP HBEGF HDGF HEBP1 HLA-A HLA-B HLA-C HLA-DMA HLA-DRA HLA-E HMGB1 HMGB2 HSP90B1 HSPG2 ICAM2 IGF1 IGF2 IL10 IL18 IL33 IL6 INHBA ITGAM ITGB1 ITGB2 LAMA2 LAMB1 LAMB2 LGALS3 LTB MAG MANF MDK MIF MMP9 MST1 NAMPT NEGR1 NGF NID1 NPTN PCDH7 PDGFA PDGFC PGF PLAT PLAU PROS1 PSAP PTN RARRES2 RPS19 RSPO3 SEMA3C SEMA3F SEMA5A SERPINA1 SERPINE1 SERPINE2 SERPING1 SFRP2 SPP1 TFPI TGFB1 TGFB3 THBS1 THBS2 TIMP1 TNC TNFSF10 TNFSF12 TNFSF13B TNFSF14 UCN2 VTN WNT5A XCL1 XCL2

Column: 12967_2024_5268_MOESM4_ESM.xlsx-S6_URs_and_DSs_for_each_cancer-Unnamed_9
Genes (1263): A2M ABCA10 ABCA8 ABCC5 ABCF1 ABI3 ABI3BP ABL2 ACADVL ACAT1 ACP5 ACSM3 ACTA2 ACTB ACTN1 ACVRL1 ADAM12 ADAM15 ADAM17 ADAM9 ADAMTS1 ADAMTS2 ADAMTS4 ADAMTS5 ADD3 ADGRE2 ADGRE5 ADM ADRB2 AEBP1 AFAP1L2 AFF1 AFF4 AGR3 AGTR1 AHNAK AHR AK2 AKAP1 AKAP12 AKAP13 ALDH1A1 ALDH1A2 ALDOA ALDOC ALOX15 ALOX5AP ANG ANGPT2 ANGPT4 ANGPTL1 ANGPTL2 ANGPTL4 ANKRD28 ANO1 ANO6 ANP32A ANXA1 ANXA2 ANXA3 ANXA4 AOX1 AP1S1 AP1S2 APCDD1 APLNR APOC1 APOD APOE APP APRT AQP1 AQP7 AREG ARF3 ARF5 ARHGEF10L ARID5B ARL4A ARL4C ARLN ARMCX1 ARPC2 ARRDC2 ASPN ASS1 ATF3 ATOH8 ATP1A1 ATP1B1 ATP2B1 ATP5PB ATP5PD AVPI1 AVPR1A AZI2 B2M B4GALT1 BAMBI BANF1 BASP1 BAX BCL11A BCL2 BCL2L1 BCL3 BDH2 BGN BHLHE41 BID BIN1 BIRC3 BIRC5 BMP1 BMP4 BMP7 BMPR2 BNC1 BNC2 BNIP3 BSG BST1 BST2 BTG1 BTG2 C12orf57 C12orf75 C19orf33 C1QB C1QBP C1QC C1QTNF2 C1QTNF6 C1R C1S C1orf122 C1orf162 C2 C3 C5AR1 C7 CAB39 CADM1 CALB2 CALCRL CALD1 CALM1 CALM2 CALM3 CALR CAPG CAPZA1 CAT CAV1 CBX5 CCDC85B CCL2 CCL21 CCL3 CCL3L3 CCL4 CCL4L2 CCL5 CCN1 CCN2 CCN5 CCND1 CCND2 CCND3 CCNI CCNL1 CCR1 CCT2 CCT5 CD163 CD1A CD1C CD207 CD22 CD24 CD28 CD34 CD36 CD4 CD40 CD44 CD46 CD52 CD55 CD59 CD69 CD7 CD72 CD74 CD82 CD9 CDH11 CDK4 CDK6 CDKN1A CDKN1B CDKN1C CDKN2A CDON CEBPB CEBPD CELF2 CENPF CFB CFD CFH CFI CFL1 CFP CHL1 CHMP2A CHN1 CHP1 CHPF CHRDL1 CHST11 CIB1 CILP2 CIRBP CITED2 CKB CKS1B CKS2 CLDN1 CLDN15 CLDN4 CLDN5 CLDN7 CLEC2B CLEC4E CLEC5A CLIC1 CLIC4 CLK1 CLTC CLU CMIP CNN1 CNN2 CNPY2 CNRIP1 COL10A1 COL11A1 COL12A1 COL15A1 COL18A1 COL1A1 COL1A2 COL3A1 COL4A1 COL4A2 COL5A1 COL5A3 COL6A2 COL6A3 COL8A1 COMP COMT COTL1 COX17 COX5A COX7A1 COX7A2L CP CPE CPEB4 CPT1A CRABP2 CRELD2 CREM CRHBP CRIM1 CRIP1 CRIP2 CRISPLD2 CRYAB CSF1R CSNK1A1 CSRNP1 CSRP1 CTHRC1 CTNNB1 CTSB CTSK CTSZ CUTA CUX1 CX3CR1 CXCL12 CXCL14 CXCL17 CXCL2 CXCL3 CXCL6 CXCL8 CXCR4 CXXC5 CYBA CYBB CYCS CYGB CYP1B1 CYP27A1 CYSLTR1 DAAM2 DAB2 DCN DDA1 DDAH2 DDIT4 DDR1 DDX17 DDX5 DEFB1 DENND2B DENND3 DES DHRS3 DKK1 DLC1 DLX5 DNAJB2 DNAJB9 DNMT1 DOCK2 DOCK5 DOK5 DPEP2 DPY19L2 DPYSL2 DPYSL3 DST DUSP1 DUSP6 DYNC1I1 EBF1 EBF2 EBI3 EBNA1BP2 ECE1 ECHDC2 EDN1 EDNRA EDNRB EEF1A1 EFEMP1 EFEMP2 EFHD1 EFNA5 EGFL6 EGFL7 EGFLAM EGR1 EHF EIF2S2 EIF3L EIF4A2 EIF4B EIF5A ELF3 EMILIN1 EMP1 EMP3 EMX2 ENC1 ENG ENO1 ENPP1 ENSA EPAS1 EPB41L1 EPCAM EPHX1 ERBB3 ERGIC1 ERH ERRFI1 ETFB ETS1 ETS2 ETV1 ETV4 ETV5 EZR F3 FABP4 FADS1 FAM174C FARP1 FBL FBLN2 FBN1 FBXO32 FCER1A FCGR1A FCGR2B FCGR3A FCGRT FGF1 FGF7 FGFR1 FGR FHL2 FHOD1 FIBIN FIBP FILIP1L FKBP10 FKBP1A FKBP3 FKBP5 FLI1 FLOT1 FLRT2 FMOD FN1 FNDC3B FOS FOSB FOSL2 FOXJ1 FOXO3 FPR1 FSCN1 FSTL1 FTH1 FTL FXYD1 FXYD3 GABARAPL1 GADD45B GADD45G GAPDH GAS1 GAS7 GATA6 GBP2 GET1 GGT5 GJA1 GJB2 GJC1 GK GLI3 GLRX GLT8D2 GNA15 GNAI2 GNAQ GNAS GPC3 GPC6 GPI GPR183 GPR20 GPRC5A GPRC5C GPSM3 GPX1 GPX4 GRB10 GSN GSTM3 GSTO1 GSTP1 GTF2I GULP1 GZMA GZMB GZMM H1-0 H1-2 H2AC25 H2AC6 H2AZ1 H3-3A H3-3B H4C3 H6PD HAMP HAND2 HAS1 HBA1 HBA2 HBB HBEGF HCFC1R1 HCST HDAC2 HDAC7 HDGF HEBP1 HERPUD1 HES1 HEXIM1 HIC1 HIF1A HK2 HLA-B HLA-DMA HLA-DMB HLA-DRA HLA-DRB5 HLA-E HLX HMGA1 HMGA2 HMGB1 HMOX1 HNMT HNRNPA1 HNRNPC HNRNPR HOMER2 HOXA10 HOXA9 HOXB2 HOXB3 HOXB7 HP HPGDS HPRT1 HSP90AA1 HSP90AB1 HSP90B1 HSPA1A HSPA5 HSPA8 HSPB1 HSPD1 HSPE1 HSPG2 ICAM2 ID1 ID2 ID3 IER2 IER3 IER5 IFI16 IFI27 IFI6 IFIT3 IFITM1 IFITM3 IFNGR1 IFRD1 IGBP1 IGF1 IGF2 IGF2BP2 IGFBP2 IGFBP3 IGFBP5 IGSF6 IL10 IL10RA IL18 IL1R1 IL1R2 IL32 IL33 IL3RA IL4I1 IL4R IL6 IL6ST IL7R IMPDH2 INHBA INMT INSIG1 INSR IQGAP1 IQSEC1 IRAG1 IRF1 IRF2BP2 ISYNA1 ITGA1 ITGA2 ITGA5 ITGA8 ITGAM ITGAV ITGB1 ITGB1BP1 ITGB2 ITGB4 ITGB5 ITIH5 IVNS1ABP JAML JMJD1C JUN JUNB JUND JUP KAT5 KCNE4 KCNJ8 KCTD12 KDM5B KDM6B KIAA0040 KIAA1217 KIF5C KLF2 KLF4 KLF6 KLF9 KLHDC8A KLK11 KLK7 KLRC1 KLRD1 KLRF1 KPNA2 KRT10 KRT17 KRT18 KRT19 KRT23 KRT7 KRT8 KRT81 KRT86 KRTCAP2 KRTCAP3 LAMA2 LAMA4 LAMB1 LAMC1 LAPTM4B LAPTM5 LASP1 LAT2 LBH LCN2 LCP1 LDAF1 LDHA LEMD1 LGALS1 LGALS2 LILRB4 LILRB5 LIMA1 LMBRD1 LMNA LMO3 LMO4 LMO7 LOX LOXL1 LOXL2 LPL LPP LRP1 LRRC59 LRRFIP1 LSAMP LSM2 LSM5 LSM7 LSP1 LTB LTBP1 LTBP4 LUM LURAP1L LXN LYPD1 LYZ M6PR MACROH2A2 MAF MAF1 MAFF MAG MAGEF1 MAGOHB MAL MAL2 MAML2 MAN1A1 MAOA MAOB MAP1LC3A MAP3K13 MAP3K8 MAP4 MAPK1 MARCO MAT2A MATN2 MBNL1 MCL1 MCTS1 MDK MDM2 MECOM MEF2C MEIS2 MEX3A MGP MGST1 MGST2 MIDN MIF MKNK2 MLEC MLLT11 MMP1 MMP11 MMP14 MMP2 MMP7 MMP9 MPRIP MPZL2 MRPL24 MS4A6A MSN MSR1 MST1 MSX2 MT1A MT1X MT2A MTUS1 MUC1 MVP MYADM MYC MYH10 MYH9 NAA38 NAA50 NACA NAIP NAMPT NAV1 NBL1 NDN NDRG1 NDRG2 NEDD9 NEGR1 NEURL1B NFE2L2 NFIA NFIB NFIC NFKBIA NFKBIZ NGF NICOL1 NID2 NLRP3 NME1 NNMT NOL3 NOTCH1 NOTCH2 NOTCH3 NPC2 NPM1 NPTN NR1H2 NR2F1 NR2F2 NR4A1 NR4A2 NR4A3 NRGN NRIP1 NRP1 NSMCE1 NTHL1 NTRK3 NUCLEOLIN NUP214 NUPR1 NXT1 OAT OCIAD2 ODC1 ODF2L OLFM2 OLFML2A OLFML2B OMD OSR1 P4HA2 P4HB PA2G4 PABPC4 PALLD PAMR1 PAPPA PARP1 PAX2 PAX8 PCBP1 PCBP2 PCDH17 PCDH7 PCGF2 PCNA PCOLCE PCP4 PDCD4 PDE4B PDGFA PDGFC PDGFRA PDGFRB PDIA3 PDK4 PDLIM2 PDLIM3 PDLIM7 PDPN PEG10 PEG3 PELI1 PELO PER1 PERP PFKFB3 PFN1 PGF PHACTR1 PHLDA1 PHLDB1 PHLDB2 PICALM PIERCE1 PIK3R1 PIM1 PIP4K2A PKM PKP2 PLA2G2A PLAGL1 PLAT PLAU PLAUR PLEC PLEK PLN PLOD2 PLPP3 PLSCR4 PLVAP PLXDC1 PLXND1 PMEPA1 PMP22 PNKD PODN PODXL POLD2 PON2 POSTN PPARG PPIA PPIB PPIF PPM1N PPP1R11 PPP1R15A PPP1R15B PPP1R16A PPP1R1B PPP1R3C PRAME PRDM1 PRDX2 PRDX5 PREX1 PRF1 PRKACB PRKDC PRNP PROCR PRR16 PRR7 PRRT2 PRRX1 PRSS23 PRSS8 PSAT1 PSENEN PSIP1 PSMA7 PSMB6 PSMC5 PSMD7 PTEN PTGDS PTGER2 PTGER4 PTGES3 PTGFRN PTGIS PTGS1 PTK2 PTMA PTMS PTN PTP4A1 PTP4A2 PTP4A3 PTPN1 PTPRG PXN PYCARD RAB10 RAB25 RAB2A RAB31 RAB4A RAB5C RAC1 RAMP2 RAMP3 RAN RANBP1 RAP2A RAPH1 RARRES1 RASAL2 RASD1 RASGEF1B RBM3 RBMS1 RBMS3 RBPJ RBPMS RBX1 RCAN1 RCN1 RERG RERGL RFTN1 RGS1 RGS16 RGS3 RHOA RHOB RHOBTB3 RHOF RHOG RHOU RIN2 RNASE1 RNASE4 RNASEH2A RNF144B RNF213 RNF43 RNF5 RNF7 ROCK1 ROM1 RPA3 RPL13A RPL18 RPL23A RPL26 RPL27 RPL4 RPL8 RPLP2 RPS11 RPS18 RPS19 RPS2 RPS29 RPS3A RPS6 RRAD RRBP1 RUNX1 RUNX2 RYBP S100A10 S100A14 S100A16 S100A2 S100A4 S100A6 S100A8 S100A9 SAMSN1 SASH1 SAT1 SBSPON SCARA5 SCNN1A SDC1 SDC2 SDCBP SDF2L1 SEC24D SEMA3F SEMA6A SERINC2 SERINC5 SERPINA1 SERPINB1 SERPINB6 SERPINE1 SERPINE2 SERPINF1 SERPING1 SESN1 SESN3 SET SEZ6L2 SFN SFRP2 SGIP1 SGK1 SGMS1 SGMS2 SH2B3 SH2D3C SH3PXD2A SHC1 SIAH2 SIRT1 SKIL SKP1 SLC12A2 SLC12A8 SLC16A1 SLC16A3 SLC20A1 SLC25A25 SLC25A4 SLC25A5 SLC26A2 SLC2A1 SLC2A3 SLC34A2 SLC38A2 SLC40A1 SLC48A1 SLC7A8 SLCO2A1 SLIT3 SMAD9 SMARCA2 SMARCA4 SMC4 SNAI2 SNRPE SNRPG SOCS3 SOD1 SOD2 SOD3 SORT1 SOX17 SOX4 SOX6 SOX9 SPARC SPARCL1 SPATS2 SPEG SPINT1 SPINT2 SPON1 SPP1 SPRED1 SPRY4 SPTAN1 SPTBN1 SQSTM1 SRA1 SRGN SRSF2 SRSF6 SRSF9 SSBP4 SSH2 ST13 ST6GAL1 STAT1 STAT2 STAT3 STC1 STEAP4 STK17B STMN1 SUB1 SULF1 SULF2 SUMO1 SUMO3 SVBP SVEP1 SVIL SYNCRIP SYNGR1 SYT1 SYT4 TACSTD2 TAGLN TAGLN2 TANC1 TAPBP TBL1XR1 TBX2 TCEAL1 TCEAL4 TCF4 TCP1 TECR TFDP2 TFPI TFPI2 TFRC TGFB1 TGFB3 TGFBI TGFBR2 TGFBR3 TGIF1 TGM2 THBS1 THBS2 THOC3 THRA THSD4 THY1 TIMM17A TIMP1 TIMP2 TIMP3 TIMP4 TK1 TKT TLE4 TM4SF1 TMED3 TMED9 TMEM100 TMEM109 TMEM176A TMEM176B TMEM37 TMEM45A TMEM98 TMPO TMSB4X TMT1A TNC TNFAIP2 TNFAIP3 TNFAIP6 TNFRSF12A TNFRSF18 TNFRSF1B TNFRSF21 TNFSF10 TNFSF13B TNFSF14 TNNC2 TNNI3 TNS1 TNS3 TOB1 TOMM20 TOP2A TP53 TPM1 TPM3 TPM4 TREM2 TRIB1 TRIM47 TRMT112 TRPC6 TRPS1 TSC22D1 TSC22D3 TSHZ2 TSPAN3 TSPAN4 TSPAN5 TTYH3 TUBA1A TUBA1C TUBB TUBB2B TUBB4B TUFM TUSC3 TXN TXNIP TYMP TYMS UBA52 UBC UBE2C UBE2D3 UBE2E3 UBE2L3 UBE2S UBXN11 UCHL1 UCP2 UGT2B7 UQCRC1 USP15 USP2 UTRN VAMP2 VAMP5 VAMP8 VAPA VASP VCAN VCL VDAC1 VIM VIPR2 VLDLR VMP1 VSIG4 VWA1 WBP2 WDR54 WFDC1 WNT5A WSB1 WT1 WWP1 XCL1 XCL2 YBX1 YTHDC1 YWHAB YWHAE YWHAZ ZBTB16 ZEB2 ZFHX3 ZFP36 ZFP36L2 ZMAT3 ZNF217 ZNF593

Column: 12967_2024_5268_MOESM5_ESM.xlsx-S1_shared_MCDM-Unnamed_1
Genes (30): A2M ADM APOE C3 CALR CCN1 CD34 CLEC11A COL18A1 COL1A1 COL4A1 CXCL2 FBN1 FN1 GPI HSPG2 INHBA ITGB1 LAMB1 MDK MIF PDGFA PLAU RARRES2 RPS19 SERPING1 SPP1 TFPI THBS2 TIMP1

Column: 12967_2024_5268_MOESM5_ESM.xlsx-S1_shared_MCDM-Unnamed_3
Genes (98): ACADVL ACTA2 ACTN1 ADM AEBP1 ALDH1A1 ALDOA ANKRD28 C3 CALD1 CAT CCND1 CCNL1 CDH11 CEBPB CFL1 CHPF CITED2 CKS1B COL18A1 COL1A1 COL1A2 COL3A1 CRABP2 CSRNP1 CTNNB1 CXCL2 DDX5 DLC1 DUSP1 DUSP4 ECE1 ENO1 FBN1 FN1 FOS GADD45B GAPDH GNAS GTF2I HCFC1R1 HSPA1A HSPA1B HSPE1 IER2 IRF1 ITGB1 JUN JUNB KLF6 KRT8 LAMC1 MLEC MMP2 MUC1 MYC MYH9 NFKBIA NICOL1 NME1 NNMT NQO1 NR3C1 NUPR1 OCIAD2 P4HB PALLD PKM PLAU PLEC PMEPA1 PPP1R10 RAB25 RAMP2 RASGEF1B RUNX1 S100P SDC1 SEMA3F SEZ6L2 SGK1 SLC16A3 SLC2A1 SOCS2 SPP1 SYNPO TAGLN2 TGFBI TIMP1 TMED3 TMEM176A TPM4 UBC VAMP2 VCAN ZBTB16 ZFP36 ZFP36L2

Column: 12967_2024_5268_MOESM6_ESM.xlsx-S1_DE_in_TCGA-Unnamed_1; 12967_2024_5268_MOESM6_ESM.xlsx-S3_Cox_for_each_gene_in_TCGA-Unnamed_1
Genes (16): CLEC11A COL11A1 COL18A1 COL1A1 COL1A2 COL3A1 COL4A1 COL5A2 CTHRC1 FN1 MDK MMP11 PLAU POSTN SPARC SPP1

Column: 12967_2024_5268_MOESM6_ESM.xlsx-S2_DE_in_UKBB-Unnamed_1; 12967_2024_5268_MOESM6_ESM.xlsx-S5_Cox_for_each_gene_in_UKBB-Unnamed_1; 12967_2024_5268_MOESM6_ESM.xlsx-S5_Cox_for_each_gene_in_UKBB-Unnamed_9
Genes (12): CLEC11A COL18A1 COL1A1 COL3A1 COL4A1 CTHRC1 FN1 MDK PLAU POSTN SPARC SPP1
